Paper: PMC10568094
Gene lists read by software from the paper's tables and supplementary files (Rummagene). Names were converted to human gene symbols, whatever the organism studied; row order is not kept.

Column: mmc5.xlsx-Sheet1-Unnamed_4
Caption: statistics using IBD subtypes (CD and UC) as the trait, related to Figure 1, **Table S4. Genetic loci implicated by genome-wide significant variants in Table S3, related to Figure 1**  Table S4. Genetic loci implicated by genome-wide significant variants in Table S3, related to Figure 1
Genes (12): ATG16L1, GPR35, HNF4A, IL23R, IRF1, IRGM, KSR1, NOD2, PHTF1, PTGER4, RNF186, SLC26A3
